Paper: PMC11740425
Gene lists read by software from the paper's tables and supplementary files (Rummagene). Names were converted to human gene symbols, whatever the organism studied; row order is not kept.

Column: 12967_2025_6094_MOESM1_ESM.pdf-13-Protein_Name
Genes (36): CSF1R, MSH4, MUC13, APC, TAP1, MEF2A, MC5R, ANK2, PSMD5, RAD50, SLC44A5, NLRP9, ABCA6, GANAB, MSH5, STX2, SNX8, CCDC88A, GCN1, FHDC1, MCTP1, ABCF2, PEX13, HIC1, IAPP, WDR11, DNHD1, ABCF1, NIPAL1, OSMR, ANK3, SMC1A, SMC1B, LRIT2, RALY, HMCN1

Column: 12967_2025_6094_MOESM1_ESM.pdf-17-Protein_Name
Genes (23): EPHA6, SRRM2, DLEC1, TTF2, ETV7, CLCA2, FAN1, KCNH4, MED13, STRAP, GDF2, ABCF2, ACOT9, TEN1, MACF1, FCGBP, PRR12, MTMR6, FEM1B, SUCO, IFT52, ZHX1, REV1

Column: 12967_2025_6094_MOESM1_ESM.pdf-18-PI4KB
Genes (27): GDF3, EHD4, NLE1, CBX8, RCOR3, ASXL3, MED29, MUC13, NSRP1, ADAM7, MBD5, DRC9, FHDC1, AGO4, UBN1, ZIM2, CDK12, VPS16, ASH1L, AVEN, ARMC1, CPSF2, SACS, FLRT1, ZNFX1, MLXIP, TNKS2

Column: 12967_2025_6094_MOESM1_ESM.pdf-19-RM37
Genes (21): MED15, PSD2, LMLN, SRRT, HHIP, SMG1, EP400, LPAR4, ABCA2, ACOX2, LRRC7, TSSK6, BBS4, DNHD1, WAC, RNF5, ATF6B, ESYT1, TEP1, LYST, OSMR

Column: 12967_2025_6094_MOESM1_ESM.pdf-20-AGRG7
Genes (21): OSCP1, NTAQ1, OPTN, SHC3, POC1B, RAB7B, CCL17, TTC28, KAT5, ACSF2, DMXL2, NLRP7, SYNE2, PEX13, NEIL3, PABPC5, IFI44, LPP, SARAF, RAD50, SCFD2

Column: 12967_2025_6094_MOESM1_ESM.pdf-21-RFESD
Genes (27): AVL9, RPTOR, TTC13, ABCF1, SMC1B, SLC44A5, CMTR1, STAG2, NEDD1, POC1A, PATJ, CHERP, ADHFE1, KDM2B, NPAS3, TPH2, TRMT44, CMYA5, MAML2, ABCA6, RNF10, DAW1, KNL1, PHC2, XRN1, KMT2C, KDM8

Column: 12967_2025_6094_MOESM1_ESM.pdf-24-AG10A
Genes (22): SART3, LTBP1, SGCA, CSPP1, GLE1, CDNF, CLUL1, TOMM20, PIN4, BLTP2, CDSN, PCM1, TBCE, SMC1A, CFAP221, CCDC88A, NTRK3, ATG2A, HIC1, PLCH1, SVEP1, MESD

Column: 12967_2025_6094_MOESM1_ESM.pdf-25-GP176
Genes (28): DMWD, TAP1, CSTF1, VSX2, AQP4, MYL5, CUL4B, MTM1, ID2, CDK18, HYAL2, ALDH18A1, RIPK1, FLII, URB2, ACLY, ROR2, MEF2A, MAP7, TOP2B, PDIA2, ANK2, APOC4, PKP1, TMF1, IL16, MYO9B, CDC16

Column: 12967_2025_6094_MOESM1_ESM.pdf-26-DAPK1
Genes (24): PAX1, AFF2, PGM1, APC, ATRX, ZNF16, ATP7B, NOS3, PEX5, FGFR3, TTK, CCNA2, TNXB, L1CAM, TPH1, CUX1, CBS, MCM7, IL2RG, ETV6, PDE6A, TEAD1, CDK7, STX2

Column: 12967_2025_6094_MOESM1_ESM.pdf-27-HIS3
Genes (23): FKBP9, GNAI2, TPR, DYSF, SASH1, GNA14, GNAO1, GLI1, STAU1, APOB, TACC2, MMP10, CALM1, PDIA4, MPDZ, ABCA8, TCEA3, MYC, UMPS, STK10, RGPD1, PRDM1, LRCH4

Column: 12967_2025_6094_MOESM1_ESM.pdf-28-LRCH4
Genes (20): COL4A3, SNPH, POLR1G, SRPX2, KMT2D, DENR, POLR3A, STX10, RGPD8, REV3L, MSH5, MYO9A, PDZD2, HGS, MSTN, CHD1, SFI1, STX6, AURKA, AP3D1

Column: 12967_2025_6094_MOESM1_ESM.pdf-30-Protein_Name
Genes (51): CNOT1, MYO5C, MYO9B, FHDC1, ETV7, DAW1, DAPK1, SMC1A, EP400, GRIN1, OSCP1, ADAM7, NIPAL1, PSMD5, AURKA, GRIK1, CSF1R, FBXW9, POLR1G, ABCF2, SUCO, TTF2, FLRT1, MSH5, MYO5A, MYO15A, PRR12, ANK3, APC, CCL17, DNHD1, PEX5, TSSK6, NHSL1, RALY, PEX13, CMTR1, STRN3, ETV6, LUZP1, MAP7, OSMR, WDHD1, HTR5A, NOL8, PTPRS, HACL2, VSX2, CBS, TAP1, STRAP

Column: 12967_2025_6094_MOESM1_ESM.pdf-31-WDR11
Genes (48): CCDC88C, MEF2A, SMC1B, SGCA, RAD50, FCGBP, TNXB, GCN1, LTBP1, LYST, ACOT9, APOB, LRIT2, NLRP9, SNX8, PGBD5, MTM1, UBN1, EEPD1, ABCF1, STX2, TOMM20, MYL5, SRRM2, NRK, MCTP1, FEM1B, HIC1, PGM1, SLC44A5, MYO5B, MUC13, TMTC3, PCM1, STK10, PTPRD, CARD6, ABCA5, OPTN, MC5R, ACOX2, HHIP, TNKS, SRPX2, CCDC88A, NSRP1, CBLB, TEAD1

Column: 12967_2025_6094_MOESM1_ESM.pdf-32-FA78A
Genes (7): ARMC1, MYPN, CNTRL, EHD4, NR3C2, ANK2, DMWD
